Paper: PMC7140533
Gene lists read by software from the paper's tables and supplementary files (Rummagene). Names were converted to human gene symbols, whatever the organism studied; row order is not kept.

Column: cells-09-00620.nxml--Gene
Caption: normalized by 18S or glyceraldehyde-3-phosphate dehydrogenase (GAPDH) expression. The primer sequences are shown in **Table 1**  Sequence of primers used for quantitative real-time PCR18SGAPDHDBPPER2BMAL1NR3C1CREB1CREB3PRKACAPRKACBCREBBPEP300CRTC1CRTC2CRTC3CLOCKPER1PER3CRY1CRY2CIRBPHSF1DDIT4TFRCVEGFAEGLN1HIF1A18sDbpPer2Bmal1
Genes (26): EGLN1, CRTC2, CRTC1, BMAL1, PER1, HSF1, PER2, CREBBP, CREB3, CRY1, TFRC, CLOCK, DDIT4, HIF1A, GAPDH, CIRBP, PRKACA, CREB1, CRY2, NR3C1, EP300, CRTC3, PER3, PRKACB, VEGFA, DBP
